Gene lists read by software from the paper's tables and supplementary files (Rummagene). Names were converted to human gene symbols, whatever the organism studied; row order is not kept.

Genes (534): AAK1 ABLIM3 ACVR1C ACVR2B AEBP2 AGO1 AKIRIN1 AKT3 ALPK3 ANKRD49 APP AR ARHGAP29 ARID1B ARID5B ASB11 ASB16 ASB6 ASH1L ASXL1 ATF2 ATF6 ATG14 ATRX ATXN1 ATXN7 BAZ2B BBX BCL11B BCL7A BCORL1 BCR BEND3 BMP2K BMPR1A BMPR2 BRD3 BRIP1 BRPF3 BRSK2 BRWD1 BRWD3 BTRC CAMK2D CAMK2G CAMK4 CAMKK2 CBFA2T2 CBFB CBX2 CBX5 CCNK CCNT1 CCNT2 CCPG1 CDC42BPA CDC73 CDK13 CDK19 CDK5R1 CDK6 CDKL1 CDYL2 CECR2 CGGBP1 CHD6 CHD7 CLASP1 CNOT1 CNOT2 CNOT7 COPS8 CPEB3 CREB1 CREB3L2 CREB5 CREBZF CRKL CRLF3 CRY2 CSNK2A1 CSRNP3 CTBP2 CXXC5 DAB2IP DACH1 DCX DGKE DGKG DGKH DGKI DHX36 DICER1 DMBX1 DNMT3A DR1 DVL3 DYRK1B DYRK3 E2F3 E2F6 EBF1 EBF2 EBF3 EBF4 EDNRA EGR3 EHF EIF2AK2 ELK4 ENY2 EPAS1 ERBB2 ERBB4 ERCC6 ERCC6L2 ERG ESR1 ESRRG ETV3 ETV5 ETV6 FGF1 FGF9 FOSB FOSL2 FOXK2 FOXN2 FOXN3 FOXO3 FOXP2 FRK FZD4 FZD7 GATA2 GATA3 GATA6 GATAD1 GATAD2A GATAD2B GBX2 GLI3 GMEB1 GPBP1 GREM1 GRHL2 GRK5 GRM5 GSK3B GUCY1A2 HBP1 HCFC1 HCFC2 HDAC2 HDAC4 HIC2 HIPK1 HIPK2 HIPK3 HIVEP2 HIVEP3 HMGB1 HMGB3 HNRNPK HNRNPU HOMEZ HOXA13 HOXA3 HOXA5 HOXB6 HOXD12 HUNK IGF1 IKZF1 IKZF2 IKZF3 IKZF4 IKZF5 IL33 ING5 INO80D IRAK3 IRF4 ISL2 ITSN1 JAG1 JAK2 JARID2 JMJD1C KAT2B KAT7 KDM2A KDM2B KDM4B KDM5B KLF11 KLF12 KLF13 KLF7 KLF8 KLHL3 KMT2A KMT2D KPNA6 KSR1 KSR2 LBH LCOR LEF1 LHX4 LHX9 LIMD1 LIMK1 LIMK2 LITAF LMO4 LMTK2 LMX1A LPIN2 LRP6 LRRFIP1 MAGI3 MAP3K1 MAP3K2 MAP3K4 MAP3K9 MAPK1 MAPK10 MAPK14 MAPK8 MAPKAPK2 MAPKAPK3 MARK1 MAVS MAX MBD2 MBTD1 MDM4 MECP2 MED12L MED13 MED21 MED6 MED7 MEF2C MEF2D MEIS1 MET MID2 MIER2 MIER3 MITF MLLT3 MLLT6 MRGBP MSL1 MSL2 MTA3 MTDH MTF1 MXI1 MYCBP MYEF2 MYLK4 MYO9A MYOCD MYSM1 NAA15 NACC1 NACC2 NCOA7 NCOR1 NEK6 NEUROD4 NFAT5 NFATC2 NFATC3 NFIA NFIB NFIC NFIX NHLH2 NLK NOTCH2 NPAS3 NR2C2 NR3C1 NR4A3 NR5A2 NR6A1 NRARP NRG1 NRIP1 NUCKS1 ONECUT1 ONECUT2 OTUD7B PAG1 PAK2 PAK6 PAQR3 PATZ1 PAX2 PAX6 PAX7 PAX8 PAX9 PBX1 PBX2 PBX3 PCGF5 PDK1 PDK3 PDK4 PDPK1 PEAK1 PGR PHC3 PHF19 PHF20 PHF21A PHF6 PHOX2B PIAS1 PIK3CD PITHD1 PKIA PLAG1 PLAGL2 PLCB4 PLCL1 POU2F1 POU2F3 POU4F1 POU5F1B PPARGC1B PPM1A PPME1 PPP1R12A PRDM16 PRDM5 PRKAA2 PRKAB2 PRKACA PRKAR1A PRKAR2A PRKCB PRKD1 PRKG1 PROX1 PSEN1 PSPC1 PURB PURG RAD54L2 RALGPS1 RASA4 RASSF3 RBBP4 RBM23 RBPJ RCOR1 REL RFX3 RIPPLY3 RLIM RNF111 RNF20 RORA RORB RPS6KA5 RPS6KL1 RRP8 RSF1 RUNX1 RUNX1T1 RYBP S1PR1 SATB1 SATB2 SBK1 SCAI SCRT1 SEC14L2 SEMA4D SENP1 SENP2 SH3BP5 SHC3 SIK1 SIK2 SIX4 SKI SKP1 SMAD2 SMAD3 SMAD5 SMG1 SNCA SOCS4 SOCS5 SOCS7 SOX11 SOX5 SOX6 SP1 SP3 SSBP2 STAC STAT1 STAT3 STK10 STK17A STK32A STK35 STK40 STOX2 STRN3 SUFU SUPT7L TAL1 TAOK1 TBL1X TBL1XR1 TCF12 TCF21 TCF4 TEAD1 TEK TET1 TET2 TET3 TFAP2A TFAP2B TFAP2C TFRC TGFBR1 TGFBR2 TGFBR3 TGIF2 THRA THRB TNIK TNS3 TOX3 TP53RK TPR TPRX1 TRAF6 TRIM13 TRIM33 TRIM38 TRIM44 TRIM62 TRIP4 TRPS1 TSC22D2 TSSK6 TWIST1 UBE2D3 UNC13A USP3 USP9X VEZF1 VGLL2 WDTC1 WNK1 WNK3 WNT5A WSB1 WT1 WWC1 WWC2 XRCC5 YAF2 YAP1 YWHAB YWHAZ ZBED3 ZBTB10 ZBTB16 ZBTB20 ZBTB3 ZBTB33 ZBTB37 ZBTB38 ZBTB39 ZBTB40 ZBTB41 ZBTB7C ZBTB8B ZC3H6 ZFHX3 ZFHX4 ZFP1 ZFP36L2 ZFPM2 ZHX3 ZIC5 ZKSCAN2 ZMIZ1 ZMIZ2 ZNF10 ZNF148 ZNF24 ZNF275 ZNF280B ZNF280C ZNF317 ZNF33B ZNF35 ZNF354B ZNF366 ZNF395 ZNF417 ZNF436 ZNF510 ZNF516 ZNF608 ZNF609 ZNF621 ZNF629 ZNF641 ZNF652 ZNF703 ZNF704 ZNF75A ZNF780A ZNF780B ZNF783 ZNF8 ZNF81 ZNF827 ZSCAN29
Column: biolopen-13-060172-TableS7.xlsx-Table_S7-Unnamed_1

Genes (463): AAK1 AASS ACTR3 ACVR1C ACVR2B ADAM10 ADCYAP1 AEBP2 AGO1 AKIRIN1 AKT3 ALX4 ARID1B ARID4A ARID5B ARRB1 ASCL1 ATF2 ATG14 ATRX ATXN1 ATXN7 BACH2 BAZ1B BAZ2B BCL10 BCL11B BCL2 BCLAF1 BCORL1 BMP2 BMP2K BMPR1A BMPR2 BNC2 BRMS1L BRWD1 CAMK4 CASK CBX5 CCNT2 CDC42BPA CDC5L CDC73 CDH1 CDK1 CDK13 CDK17 CDK19 CDK5R1 CDKL1 CDYL2 CGGBP1 CHD7 CLOCK CNOT2 CNOT6 CNOT8 COPS2 COPS8 CREB1 CREB3L2 CREBZF CRKL CSNK1G1 CSNK2A1 CSRNP3 CXXC5 DACH1 DCC DCLK1 DCX DDIT4 DDX3X DKK3 DNMT3A DR1 DTX3L DYRK1A DYRK2 DYRK3 E2F3 EDNRA EED EHF EIF2AK2 EIF4G2 ELF2 ELK4 EN2 ENY2 EOMES ERBB4 ESRRG ETV1 ETV3 FASLG FGF10 FGF7 FHL2 FNIP1 FOSL2 FOXD1 FOXD3 FOXG1 FOXJ3 FOXN2 FOXN3 FOXO1 FOXP1 FST FUS FZD3 FZD4 GABPA GABRB3 GATA3 GATA6 GATAD2A GATAD2B GBX2 GCFC2 GDF11 GLIS3 GLO1 GMEB1 GMFB GPBP1 GPM6A GREM1 GRK5 GRM5 GTF2A1 HCFC2 HGF HIPK1 HIPK2 HIPK3 HMGA2 HNF4A HNRNPD HOMEZ HOXA13 HOXD10 HOXD11 HOXD9 HTATIP2 HUNK IGF1 IKZF2 IKZF3 IKZF4 ING1 ING2 ING5 INHBA INO80D INSIG1 INSIG2 INSR INTU ISL2 JAK2 JMJD1C JMY KAT6A KDM2A KDM5B KLF12 KLF17 KLF3 KLF4 KLF7 KLF8 KLHL3 KMT2A KMT2D KPNA6 KSR2 LCOR LHX9 LIMD1 MAGEB10 MAML2 MAMLD1 MAP1B MAP3K1 MAP3K13 MAP3K2 MAP3K9 MAPK6 MAPK8 MARK1 MBD2 MDM4 MECP2 MED12L MED13 MEF2C MEF2D MEIS1 MEX3B MGA MIER1 MIER3 MITF MLLT3 MRGBP MSL2 MTDH MTF1 MXI1 MYBL1 MYCBP MYLK MYLK3 MYO6 MYT1L NAA15 NACC2 NCK1 NCOA1 NEO1 NEUROD1 NFAT5 NFIA NFIB NFIC NFIX NKAP NOS1 NOTCH2 NPNT NR2F2 NR4A2 NR4A3 NR5A2 NRIP1 NRK NRP1 NUCKS1 ONECUT1 ONECUT2 OTUD7B P2RY1 PAFAH1B1 PAK2 PAK3 PAQR3 PAWR PAX3 PAX6 PBX1 PCBD2 PCGF3 PCGF5 PDK1 PDK3 PDK4 PDPK1 PER2 PEX13 PGR PHF12 PHF14 PHF20 PHF21A PHF3 PHIP PHOX2B PIAS1 PIK3R1 PKIA PKNOX1 PLAG1 PLEKHA1 PLSCR1 POLR1B POLR3H POU2F1 POU4F1 POU5F1B PPARGC1A PPARGC1B PPP1R12A PRDM16 PRKAA2 PRKAB2 PRKCB PRKCE PRKD3 PRKG1 PRP4K PSPC1 PTPN14 PTPRK PURB PURG RBBP4 RBFOX2 RBPJ RCOR1 REL REST RFX3 RFX7 RGMB RHOQ RLIM RNF14 RNF187 RNF20 RNF4 RORA RORB RPS6KA5 RPS6KB1 RRN3 RSF1 RUNX1T1 RUNX2 RYBP S1PR1 SAP30 SATB1 SATB2 SCAI SENP1 SERTAD2 SETD7 SFMBT2 SIK1 SIK2 SKI SMAD2 SMARCA5 SMG1 SNRK SOS1 SOX4 SOX5 SOX6 SP1 SP3 SP4 SPOCK1 SRPK2 SS18L2 STK32A STK35 STK39 STK4 STRN3 TACC1 TAF1 TAF8 TAL1 TAOK1 TBC1D32 TBL1XR1 TCERG1 TCF12 TCF21 TCF4 TEAD1 TET2 TET3 TFAM TFAP2A TFAP4 TGFBR1 TGFBR2 TGIF1 THRB TLE4 TLR3 TLR4 TNIK TRAF6 TRAK2 TRIM24 TRIM33 TRIM38 TRIM44 TRIM62 TRPS1 TSC22D2 TTBK2 TWIST1 UBE2D3 UHMK1 ULK2 USP3 USP47 USP9X WASL WWC2 WWC3 YWHAZ ZBTB10 ZBTB18 ZBTB20 ZBTB21 ZBTB34 ZBTB37 ZBTB38 ZBTB40 ZBTB7C ZBTB8B ZC3H6 ZEB2 ZFHX3 ZFHX4 ZFP14 ZFP91 ZFPM2 ZHX3 ZIC1 ZMYM2 ZNF132 ZNF148 ZNF189 ZNF236 ZNF24 ZNF264 ZNF280D ZNF281 ZNF300 ZNF37A ZNF391 ZNF398 ZNF41 ZNF417 ZNF431 ZNF445 ZNF449 ZNF451 ZNF487 ZNF507 ZNF516 ZNF558 ZNF572 ZNF585A ZNF597 ZNF620 ZNF652 ZNF654 ZNF660 ZNF695 ZNF70 ZNF704 ZNF736 ZNF770 ZNF772 ZNF780A ZNF780B ZNF805 ZNF81 ZNF84 ZNF99 ZSCAN12 ZSCAN29 ZZZ3
Column: biolopen-13-060172-TableS9.xlsx-Table_S9-Unnamed_1

Genes (34): ATF3 CXCL1 CXCL10 CXCL2 CXCL3 CXCL8 CYP1B1 DDIT3 EGR1 FOS FOSB HES1 IFIT1 IFIT2 IFIT3 IFNB1 IFNL1 IFNL2 IFNL3 ISG15 JUN KDM6B KLF6 MAFF NFKBIA NFKBIZ NR4A1 NR4A2 NR4A3 OASL PMAIP1 PTGS2 TNFAIP3 ZFP36
Column: biolopen-13-060172-TableS11.xlsx-Table_S11-Unnamed_1

Genes (114): APOL1 ATF3 BCL10 BCL6 CCL2 CCL20 CCL4 CCL5 CD274 CEBPD CITED2 CREBRF CSF1 CSF2 CSRNP1 CXCL1 CXCL10 CXCL11 CXCL2 CXCL3 CXCL8 CXCR4 CYP1A1 CYP1B1 DEFB114 DHX58 EGR1 EGR2 EGR3 EGR4 FOS FOSB FOSL1 GATA6 GBP1 HDAC5 HERC5 HLA-A HOXB4 HOXB9 HOXD10 HOXD9 ICAM1 IER2 IFI44 IFI6 IFIH1 IFIT1 IFIT2 IFIT3 IFIT5 IFNB1 IFNL1 IFNL2 IFNL3 IFNL4 IL12A IL1A IL6 INHBA IRAK2 IRF1 ISG15 ISG20 JUN JUNB KDM6B KLF2 KLF4 KLF6 MAFF MX1 NCOA7 NEURL3 NFIL3 NFKBIA NFKBID NFKBIZ NR4A1 NR4A2 NR4A3 OAS2 OASL OLR1 PARP14 PMAIP1 PRDM1 PTGER4 PTGS2 PTX3 RAET1L RGCC RIGI RSAD2 SAMD9 SECTM1 SOCS1 SOCS3 STAT5A THBS1 TICAM1 TNF TNFAIP3 TNFSF9 TRIM21 TRIM26 ULBP2 ULBP3 XBP1 ZC3HAV1 ZFP36 ZFP36L1 ZFP36L2 ZNFX1
Column: biolopen-13-060172-TableS12.xlsx-Table_S12-Unnamed_1

Genes (295): ACKR1 ACVR1 ADORA2A APOL1 APOL3 ARF4 ARMCX3 ATF3 B2M BBC3 BCL10 BCL2A1 BCL3 BCL6 BHLHA15 BIRC2 BIRC3 BMAL2 BNIP3 BST2 C19orf12 C3 CASP10 CASP3 CASP4 CASP7 CASZ1 CCL17 CCL2 CCL20 CCL3 CCL3L3 CCL4 CCL4L2 CCL5 CD274 CD40 CD44 CD70 CEBPB CFLAR CHGA CHST2 CITED2 CMPK2 CREB3 CSF1 CSF2 CSF3 CSRNP1 CTSS CX3CL1 CXCL10 CXCL11 CXCL8 CXCR4 CYLD CYP1B1 DAB2IP DAP DDIT3 DDX60 DDX60L DEDD2 DHX58 DNAJC3 DRAM1 DTX3L EAF2 EBF4 EFNB2 EGR1 EGR3 EGR4 ELF4 ETS1 FAM111A FAS FGF2 FOS FOSB FOSL1 FUT4 FYN GADD45A GATA6 GBP1 GBP2 GBP3 GBP5 GBP7 GPBP1 GTPBP1 HELZ2 HERC5 HIP1R HIPK3 HLA-A HLA-B HLA-C HLA-DOB HLA-F HOXB4 HOXB9 HOXD10 HOXD9 HRH2 ICAM1 IDO1 IER2 IFI27 IFI44 IFI6 IFIH1 IFIT1 IFIT2 IFIT3 IFIT5 IFNAR2 IFNB1 IFNGR2 IFNL1 IFNL2 IFNL3 IFNL4 IGF2 IKBKE IL11 IL12A IL15 IL1A IL23A IL27 IL32 IL6 INHBA IRAK2 IRF1 IRF2 IRF5 IRF7 IRF9 IRX3 ISG15 ISG20 ITGB8 JAK2 JUN JUNB KDM6B KLF2 KLF4 KLF6 KMT2C KRT16 LOC102723996 LTB LYN MAFF MAP1S MAP3K10 MAP3K14 MCL1 MED12L MMP9 MORC3 MSX1 MX1 N4BP3 NCF2 NCOA7 NEURL3 NFATC1 NFKB1 NFKB2 NFKBIA NFKBIZ NKX2-8 NKX3-1 NLRC5 NMI NOS2 NR2F1 NTN1 NUAK2 OAS1 OAS2 OAS3 OASL OLR1 OPTN PARP10 PARP14 PARP9 PCGF5 PI3 PIK3R3 PITX3 PLA2G4C PLPP6 PLSCR1 PMAIP1 PML PNP PPP1R15A PRKCD PRKD2 PTGER2 PTGER4 PTGIR PTGS2 PTX3 RAET1G RAET1L RASSF5 RELA RELB RFX2 RFX5 RIGI RIPK2 RSAD2 RTP4 RUNX2 S1PR3 SALL1 SAMD9 SAMHD1 SCX SECTM1 SELENOS SEMA3A SEMA7A SERPINE1 SERTAD1 SETX SH3KBP1 SH3RF3 SHB SHFL SIAH2 SIX1 SLC15A2 SLC15A3 SLFN11 SMARCA5 SPHK1 SRPK2 SSC5D STAT2 STAT5A TAPBP THEMIS2 TICAM1 TICAM2 TLR3 TMEM106A TNF TNFAIP3 TNFAIP6 TNFAIP8 TNFRSF10B TNFRSF1B TNFRSF9 TNFSF13B TNIP1 TNIP2 TNIP3 TRADD TRAF1 TRIM14 TRIM21 TRIM26 TRIM35 TRIM38 TRIM56 TRIM69 TRIM8 UBE2Z ULBP2 ULBP3 USF1 XBP1 ZC3H12A ZC3HAV1 ZEB2 ZFP36 ZFP36L1 ZFP36L2 ZMIZ2 ZNF267 ZNF385A ZNF711 ZNF841 ZNFX1
Column: biolopen-13-060172-TableS13.xlsx-Table_S13-Unnamed_1

Paper: PMC11212637
